Paper: PMC5386820
Source: Rummagene, which extracts columns of genes from supplementary tables. Genes are given as human symbols even where the study used another organism, and not in the table's order.

Column: EPI-58-576-s005.docx-0-Antibody
Caption: localization. The specific dilutions and sources of the primary antibodies are listed in Table **S2**  Table S2. List of antibodies used for immunohistochemistry (IHC) and Western blot (WB)  Click here for additional data file
Genes (9): RBFOX3 NR1I2 CYP3A4 PCNA CYP2C19 CYP2C9 CYP2D6 CYP2E1 GFAP
